Paper: PMC12056970
Gene lists read by software from the paper's tables and supplementary files (Rummagene). Names were converted to human gene symbols, whatever the organism studied; row order is not kept.

Column: mmc1.pdf-0-Unnamed_0; mmc2.pdf-27-Unnamed_0
Genes (9): CCR10, CCR4, CCR5, CCR6, CCR7, CCR8, CCR9, CX3CR1, XCR1

Column: mmc1.pdf-0-CCL17; mmc2.pdf-27-CCL17
Genes (8): CCL1, CCL19, CCL20, CCL21, CCL22, CCL25, CCL8, CX3CL1
